Paper: PMC4521291
Gene lists read by software from the paper's tables and supplementary files (Rummagene). Names were converted to human gene symbols, whatever the organism studied; row order is not kept.

Column: jhg201478x4.xls-HLGenes-Table_S1_78_Known_HL_genes_targeted_by_the_CUHK-HL_V1_TGE_kit_55_of_them_are_known_NSHL_genes
Caption: Click here for additional data file
Genes (77): SIX5 EDNRB COL2A1 GJB6 ACTG1 TMIE MITF COL9A1 CEACAM16 KCNE1 MYO6 MYH9 FOXI1 CDH23 USH2A POU4F3 KCNQ4 COCH GSDME SEMA3E NDP TECTA CRYM CCDC50 KCNQ1 MYO15A DIABLO ADGRV1 SLC26A5 TCOF1 LRTOMT WFS1 LHFPL5 PAX3 CLDN14 OTOF USH1C TMPRSS3 TMC1 COL4A5 PCDH15 SLC26A4 MYO3A ESRRB CHD7 LOXHD1 SNAI2 RDX COL11A2 PTPRQ GRXCR1 MYO7A DSPP OTOA GJB3 STRC POU3F4 EYA4 SOX10 MYO1A PJVK EDN3 ESPN EYA1 USH1G GRHL2 PDZD7 DIAPH1 MYH14 PRPS1 SIX1 TRIOBP COL11A1 GJB2 MARVELD2 WHRN HGF
